Gene lists read by software from the paper's tables and supplementary files (Rummagene). Names were converted to human gene symbols, whatever the organism studied; row order is not kept.

Genes (7): ARHGAP15, HNMT, KYNU, LRP1B, NXPH2, QTMAN, SPOPL
Column: 1755-8166-5-30.nxml--gene_symbol
Caption: the current case, G-banding and subtelomeric screening as well as molecular testing for the FMR**1**  Genes within the 2q22.1 to 2q22.3 deleted region according to OMIM[9]HNMTSPOPLNXPH2LOC647012LRP1BKYNUARHGAP15GTDC1

Paper: PMC3407782
